Paper: PMC9778714
Gene lists read by software from the paper's tables and supplementary files (Rummagene). Names were converted to human gene symbols, whatever the organism studied; row order is not kept.

Column: ijerph-19-16721.nxml--Nearest_Gene_Name
Caption: from both Europe and USA. These studies may be extended further as indicated in **Table 7**  Epigenomic Hits for Limb Congenital Anomalies Extended Exploration, Schrott EWAS DatabaseENSG00000143995ENSG00000134138ENSG00000213066ENSG00000138675ENSG00000102466ENSG00000066468ENSG00000114279ENSG00000186895ENSG00000127418ENSG00000122642ENSG00000186350ENSG00000143171ENSG00000131759ENSG00000077092ENSG00000188064ENSG00000154764ENSG00000154342ENSG00000075290ENSG00000121075ENSG00000255399ENSG00000171316ENSG00000105429ENSG00000179029ENSG00000125378ENSG00000126873ENSG00000180875ENSG00000106571
Genes (13): CENPK, KNL1, SUMO1, CENPN, ZNF451, SENP6, SPC24, INCENP, NUF2, ZWINT, CENPF, CENPV, SENP7

Column: ijerph-19-16721.nxml--Nearest_Gene_Number
Genes (19): SENP7, CENPI, CENPC, CENPX, CENPF, ZWINT, SENP6, SPC24, NUF2, KNL1, CENPL, CPAP, CENPVL3, CENPV, CENPO, INCENP, CENPN, CENPP, CENPK

Column: ijerph-19-16721.nxml--Gene_Acronym
Genes (24): MEGF8, TBX4, GREM2, WNT7A, FGF5, FGF14, WNT3A, FGF4, FGFRL1, FGF3, FGFR2, RARA, RXRA, GLI3, FGF12, GREM1, TMEM107, BMP4, CEP43, WNT8B, RARB, WNT7B, RXRG, CHD7

Column: ijerph-19-16721.nxml--Gene_Number
Genes (25): WNT7B, RXRA, FGFRL1, TBX4, FKBP9, RARA, FGF14, FGF3, WNT7A, WNT3A, MEIS2, MEGF8, FGF5, FGFR2, CEP43, TMEM107, WNT8B, CHD7, MEIS1, FGF12, RXRG, BMP4, GREM2, GLI3, RARB
